Gene lists read by software from the paper's tables and supplementary files (Rummagene). Names were converted to human gene symbols, whatever the organism studied; row order is not kept.

Genes (6): ADCY1, ADCY2, DR1, NR3C2, PRTN3, TMEM37
Column: behavsci-15-00470.nxml-Table_8-Unnamed_0; behavsci-15-00470.nxml-Table_9-Unnamed_0

Paper: PMC12024156
